Source: Rummagene, which extracts columns of genes from supplementary tables. Genes are given as human symbols even where the study used another organism, and not in the table's order.

Genes (5): ACVRL1 FURIN SMAD1 SMAD3 TGFBR3
Column: v1.xml-Table_3-Gene

Paper: PMC3073847
